Source: Rummagene, which extracts columns of genes from supplementary tables. Genes are given as human symbols even where the study used another organism, and not in the table's order.

Genes (244): ABCC9, ACKR1, ACTG1, ACTG2, ADCY3, ADGRF5, ADGRG1, ADISSP, ADRA2A, AFMID, AJUBA, ANGPT1, ANGPT2, ANKRD10, ANO1, AQP1, ARHGAP15, ARHGDIB, ARHGEF12, ARHGEF17, ARHGEF25, ARL4A, ARL4C, ASAH1, ASAP1, BCAR1, C2CD2, CA4, CAMK2N1, CAVIN2, CBFA2T3, CCDC50, CCDC85B, CCL21, CD36, CD4, CD46, CD59, CDC42BPA, CDC42EP3, CDC42SE2, CDH1, CDH3, CEP170B, CHD4, CITED4, COL17A1, COL4A1, COL4A2, COLEC11, COMTD1, CPE, CYP4X1, CYTH2, DAP, DAZAP2, DDB2, DDX18, DENND3, DES, DIRAS1, DLC1, DLG5, DMD, DSG2, DSP, DTNA, DUSP14, DUSP4, DYNLL1, EGFLAM, EIF6, EMC9, EPHA2, EPHA3, EPN2, ERVK3-1, ETS1, FABP4, FABP5, FAM162B, FBXO32, FERMT2, FLNB, FRMD3, FXYD3, GAS6, GEM, GJC1, GLRX2, GNA11, GNB1, GRIN2A, GUCY1A2, HHIP, HIGD1B, HIP1R, HK1, HLA-A, HLA-B, HLA-F, HMG20B, HMGB1, HSD17B6, ICAM2, ID4, IFI27, IL34, IMP4, IRX2, ITGA1, ITGA2, ITGA9, ITSN1, JAG2, JAM3, KCNJ8, KCNK3, KCNMB1, KMT5A, KMT5B, KRT14, KRT15, KRT17, KRT18, KRT5, KRT7, KRT8, LAMA3, LAMB3, LDB2, LDHB, LIMK2, LMCD1, LPL, LRRC4B, LRRC8C, LRWD1, LURAP1L, LZTS1, MAGI1, MAOB, MAP1LC3A, MARCKSL1, MASP1, ME1, MEAF6, MED13L, MIF, MOCS1, MOSPD1, MPDZ, MRPL24, MSLN, MYH9, MYL12A, MYO1B, NAXE, NBPF1, NCK2, NDRG2, NDUFAF4, NDUFB3, NEDD4L, NEK10, NEURL1B, NOTCH1, NPNT, NREP, NRTN, OLFM1, OLFM2, OLFML2B, OSR1, P2RY14, PAWR, PCP4, PDGFRB, PELO, PFKP, PLCH2, PLPPR4, PLVAP, PLXND1, PRUNE2, PSMB9, PTK2B, PYGB, RAB21, RALGPS2, RAPGEF2, REM1, RNPEPL1, ROCK2, SAA1, SCARA3, SDHD, SEMA5A, SEPTIN9, SERPINB5, SERPINH1, SFN, SINHCAF, SLC12A2, SLC25A6, SLC35B2, SLC39A6, SLC4A7, SLCO3A1, SLMAP, SNRK, SNRPD1, SOCS1, SOSTDC1, SRGN, SRP19, SSRP1, STAC2, STARD7, STEAP4, STOM, SYNPO2, SYT10, SYTL2, TBC1D2, TCEAL1, TCIM, TES, TFCP2L1, TGFB1I1, TGFB2, TIMM17B, TMEM273, TMEM74B, TNS4, TP53INP2, TP63, TRAPPC1, TRIM29, TRNP1, TSPAN15, TYROBP, UBXN1, WFDC2
Column: cd-22-0824_supplementary_table_s6_suppst6.xlsx-1-GeneName
Caption: This table contains marker genes identified in the pairwise comparison of clusters identified in fibroblast population  Click here for additional data file

Genes (905): AADACL2, AAMP, ABCA9, ABHD14A, ABI3BP, ABL1, ABLIM1, ACBD3, ACE, ACKR2, ACKR3, ACKR4, ACSM3, ACYP1, ADA, ADAM15, ADAM33, ADAM9, ADAMTS15, ADAMTS16, ADAMTS5, ADAMTSL4, ADGRD1, ADGRG2, ADH1B, ADH5, ADI1, ADK, ADM, AEBP1, AFAP1, AGA, AGTR1, AGTRAP, AHCTF1, AHNAK2, AIP, AKR1A1, AKR1C1, AKR1C3, ALDH18A1, ALDH2, ALDH3A2, ALDH3B1, ALG13, ALG2, ALKBH2, ANG, ANGPTL2, ANXA1, ANXA2, ANXA4, ANXA5, ANXA7, AOX1, AP3S1, APBB1IP, APH1B, APOBEC3C, APOBEC3G, APOL3, APP, APPL1, APRT, ARF3, ARL13B, ARL14EP, ARL2, ARL4D, ARL6IP5, ARMC10, ARMCX1, ASCC2, ASNSD1, ATP1A1, ATP5MC1, ATP5MJ, ATP6V0E1, ATP6V1B2, ATRAID, AUH, AUTS2, AVPI1, BCAT1, BCKDHB, BDKRB1, BDKRB2, BFAR, BIN1, BLOC1S1, BLOC1S6, BLTP3B, BLVRB, BMERB1, BMP1, BRIX1, BSDC1, BST1, BZW1, C14orf119, C14orf132, C16orf89, C17orf58, C1GALT1C1, C1QTNF3, C1R, C1RL, C1S, C1orf21, C2orf76, C3, CA12, CADM3, CALCRL, CALHM2, CANT1, CARD6, CARHSP1, CAST, CBLB, CBR3, CCDC51, CCDC71L, CCDC80, CCN5, CCNDBP1, CCPG1, CCS, CD14, CD248, CD276, CD320, CD34, CD55, CD63, CD68, CD70, CD81, CD99, CDADC1, CDC123, CDC42EP2, CDK5RAP3, CDKN1C, CDKN2A, CDON, CDR2, CELF2, CEP152, CERCAM, CERS2, CES1, CFD, CFLAR, CGGBP1, CGREF1, CHID1, CHMP2B, CHPF2, CHRDL1, CHST7, CILP, CKS1B, CLCC1, CLEC11A, CLEC2B, CLEC3B, CLIC3, CLINT1, CLIP4, CLTB, CLU, CMTM3, COL12A1, COL14A1, COL1A2, COL4A4, COL8A1, COMMD2, COPB2, COPE, COPS2, COPZ2, CORO6, COX4I1, COX6B1, CP, CPNE3, CPQ, CPVL, CPXM2, CRAT, CREB5, CREG1, CRLF1, CRLS1, CRYL1, CSGALNACT1, CST3, CSTB, CSTF1, CSTF2T, CTSA, CTSD, CTSF, CTSH, CTSK, CTTN, CUTC, CYB5A, CYBA, CYBRD1, CYP1B1, CYP20A1, CYP27A1, CYP4B1, DAB2, DAP3, DBN1, DCLK1, DCN, DDAH2, DDOST, DDR2, DDX21, DENND4C, DEPP1, DHCR24, DHRS3, DHX36, DMAC2, DNM1, DNMT1, DNPEP, DPF2, DPM1, DPM2, DPM3, DPP7, DPY19L3, DTD1, DTX3L, DUS3L, DUSP1, DUSP11, DUSP23, ECD, ECI2, EEA1, EEF2K, EFEMP1, EFEMP2, EFNA5, EFTUD2, EGFR, EID1, EIF2S2, EIF3I, EIF4EBP2, ELF1, EMC4, EMILIN2, EML1, EMP3, ENO1, EPHB6, EPRS1, ERAP1, ERG28, ERGIC1, ERGIC3, ERP29, ERP44, ERRFI1, EVC2, EXOSC7, EXT2, F10, FAIM2, FAM107A, FAM120A, FAM180B, FASTKD2, FBLN1, FBLN2, FBN1, FCGRT, FERMT1, FEZ1, FGF14, FGF7, FGL2, FIBIN, FKBP11, FKBP15, FKBP8, FKBP9, FLOT2, FMNL2, FMOD, FN1, FNTA, FOLH1, FOXO1, FOXP2, FST, FSTL1, FTH1, FTL, FUNDC2, FXYD5, G3BP1, GABARAPL1, GABPA, GALNT11, GALNT12, GALNT15, GANAB, GAS1, GASK1A, GCHFR, GDF15, GFPT2, GFRA1, GGA3, GGPS1, GGT1, GLG1, GLRX, GLT8D1, GLUL, GNPNAT1, GNS, GPC3, GPN2, GPNMB, GPR107, GPRC5A, GPX3, GPX4, GPX8, GRHL1, GRIK1, GRN, GRWD1, GSN, GSPT2, GSTM5, GSTP1, GULP1, GUSB, GYPC, H2AJ, HAS1, HDGF, HDHD5, HDLBP, HEBP1, HEXA, HEXB, HIGD1A, HIGD2A, HLA-C, HLA-DPA1, HMGCL, HOMER3, HPS1, HSD11B1, HSD3B7, HTRA1, HTRA3, IFI27L2, IFI6, IFIT1, IFITM2, IFITM3, IFNGR2, IFRD2, IFT80, IGF2BP2, IGFBP4, IGFBP6, IGSF10, IKBIP, IL13RA1, IL17D, IL18, IL33, IL6ST, IMPDH2, INSIG1, IRAK3, ISLR, ITGAE, ITGB1BP1, ITGBL1, ITM2A, ITM2B, IWS1, JPT1, JTB, KBTBD3, KCNJ12, KDELR1, KDELR2, KDELR3, KEAP1, KIAA1143, KIAA1328, KIFAP3, KLF15, KLF3, KLF4, KPNA2, KRT10, KRT24, KRTCAP2, LAMA2, LAMB2, LAMP1, LAMP2, LAMTOR1, LAPTM4A, LARP6, LDHA, LEPR, LGALS3, LGALS3BP, LHX8, LIMA1, LMF1, LPCAT3, LRP1, LRPAP1, LRRC17, LRRC2, LRRC57, LRRN4CL, LTBP4, LTC4S, LUM, LVRN, LY6E, LY96, MAGEH1, MAGI3, MAN1A1, MAN2B2, MANSC1, MAP1A, MAP1LC3C, MAP3K5, MAPK3, MARCHF3, MAVS, MBD4, MCUB, MED30, MEDAG, MEIS2, MESD, METRNL, MFAP4, MFAP5, MGAT1, MGP, MGST1, MIS18BP1, MLXIPL, MMP14, MMP23B, MNS1, MORC4, MPG, MPLKIP, MRC2, MRPL11, MRPL14, MRPL17, MRPL37, MRPL40, MRPL46, MRPS12, MRPS16, MRPS18C, MRPS21, MRPS25, MRTO4, MT1A, MT1G, MT1X, MT2A, MTCH1, MTX1, MTX3, MVP, MXRA7, MYDGF, MYL12B, MYOC, MYOF, MZT2A, NAA38, NADK, NAGLU, NCBP2AS2, NCLN, NCOA2, NDNF, NDRG1, NDUFS4, NENF, NFATC1, NFIA, NGF, NHP2, NIFK, NIPAL2, NLGN1, NNMT, NOC3L, NOL6, NOP10, NOP16, NOP58, NOVA2, NPAT, NPC2, NPEPPS, NPR1, NT5E, NTN1, NUCB1, NUCB2, NUP88, NUP98, NUPR1, OAZ1, ODR4, OGFOD3, OGN, OLFML1, OLFML3, OMD, OS9, OSBPL9, OSR2, P2RX2, P3H3, PAK1IP1, PALM, PAM, PAMR1, PAPSS2, PARVA, PARVB, PBX3, PCDH7, PCNX2, PCNX3, PCOLCE, PCOLCE2, PCSK5, PDCD6, PDGFRL, PDIA3, PGRMC1, PGRMC2, PHB1, PHF20, PHGDH, PHYHIP, PI16, PID1, PIGH, PIGT, PIK3R1, PIM1, PIR, PITHD1, PITPNM2, PLA2G2A, PLA2G5, PLAC9, PLBD1, PLBD2, PLCD3, PLD3, PLIN2, PLIN3, PLTP, PLXDC2, PLXNB1, PLXNC1, PMM1, PMPCB, POGLUT3, POLE, POLR1C, POLR2L, POLR3C, POMGNT2, PPA1, PPIB, PPIC, PPIP5K2, PPL, PRCP, PRDX1, PRDX4, PRDX6, PRELP, PRKAB1, PROCR, PRRX2, PRSS23, PSAP, PSIP1, PSMB1, PSMB4, PSMB7, PSME1, PSME2, PSMG2, PSORS1C1, PTGES, PTGFR, PTGIS, PTPMT1, PTPRA, PTRHD1, PTX3, PXDC1, RAB28, RAB34, RAB7A, RAB8B, RABAC1, RAI2, RAMP2, RANGRF, RARA, RARRES1, RARRES2, RASSF2, RCN3, RDH10, RECK, REXO2, RFX2, RGCC, RGMA, RHBDD2, RIDA, RIOK1, RIOK3, RIPK2, RNASE4, RNASET2, RNF146, RNF167, RNF212, RNF217, RNH1, ROBO3, RPL12, RPL14, RPL19, RPL23A, RPL7L1, RPLP1, RPS14, RPS20, RPS25, RPS27L, RPS28, RPS29, RSL1D1, RSPO3, RTN3, RTN4, S100A10, S100A11, S100A13, S100A4, S100A6, S100P, SAFB2, SASH1, SAYSD1, SCAMP1, SCARA5, SCP2, SCRN2, SDCBP, SDF4, SEC24A, SEC24D, SEC31B, SEC61B, SELENOS, SEMA3C, SEMA3E, SEMA6A, SERP1, SERPINE2, SERPINF1, SERPING1, SESTD1, SF3B3, SFRP1, SFRP2, SFRP4, SGF29, SGMS2, SH3BGRL3, SH3BP5, SH3GL1, SH3PXD2B, SHC3, SHISA3, SIRPA, SLC16A7, SLC17A5, SLC29A1, SLC2A10, SLC35F6, SLC37A3, SLC38A10, SLC39A14, SLC7A6, SLC7A8, SLC9B2, SLIT2, SLIT3, SLPI, SMARCD2, SMCO4, SMIM14, SMIM26, SMPDL3A, SMS, SNED1, SNRPD2, SNRPE, SNTB2, SNW1, SNX18, SNX21, SNX3, SNX33, SOD3, SP3, SPG11, SPG21, SPPL2A, SPR, SPSB1, SPTAN1, SPTSSA, SRI, SRP14, SRPRA, SRPX, SRPX2, SSC5D, SSPN, SSR3, SSR4, ST3GAL1, ST3GAL4, STEAP1, STK17A, STK3, STK38, STXBP1, SULF1, SULT1A1, SULT1A2, SUMF1, SUN2, SVEP1, SWI5, TAF4B, TAGLN2, TAPBPL, TAX1BP3, TBC1D12, TBCD, TBL2, TCAF2, TCEA3, TCEAL2, TCN2, TFG, TFPI, TGFBR2, TGFBR3, THBS1, THBS3, THY1, TIMMDC1, TIMP1, TIMP2, TIMP3, TLNRD1, TLR3, TLR5, TM2D1, TM9SF3, TMBIM1, TMBIM6, TMED10, TMED3, TMEM106C, TMEM109, TMEM115, TMEM126B, TMEM128, TMEM14B, TMEM167A, TMEM179B, TMEM243, TMEM258, TMEM263, TMEM43, TMEM9, TMEM91, TMOD1, TMSB10, TMT1A, TNFSF10, TNFSF14, TNNC2, TNXB, TOMM7, TOP6BL, TP53RK, TPGS2, TPP1, TPST1, TRAF7, TRAM2, TRHDE, TRIOBP, TRIP10, TRMT10C, TSFM, TSKU, TSPAN4, TSPAN8, TTC39C, TUBE1, TWIST2, TXLNG, TXNIP, TXNRD1, UAP1, UBA52, UBAP1, UBAP2L, UBE2K, UBXN4, UBXN6, UCHL1, UCHL3, UFD1, UGDH, UNKL, USP53, UST, VASN, VAT1, VEGFD, VGLL3, VIT, VKORC1, VPS35L, VPS53, VRK3, VSIR, VWA5A, WASF1, WASHC3, WBP1L, WDR12, WDR19, WDR46, WIF1, WIPI1, WNT10B, WNT2B, XPA, XPNPEP2, XRN2, YBEY, YIPF2, ZDHHC9, ZFP36L2, ZMIZ1, ZNF385A, ZNF385B, ZNF423, ZNF518B, ZYG11B
Column: cd-22-0824_supplementary_table_s6_suppst6.xlsx-2-GeneName
Caption: This table contains marker genes identified in the pairwise comparison of clusters identified in fibroblast population  Click here for additional data file

Genes (1187): AAMDC, AARSD1, AATF, ABHD2, ABR, ABTB1, ACADVL, ACAN, ACAT1, ACOT11, ACTA2, ACTB, ACTC1, ACTN1, ACTN4, ACTR2, ACTR3, ADAMTS1, ADAMTS4, ADAMTS9, ADAP2, ADARB1, ADCY5, ADD1, ADIRF, ADRA1D, ADRA2B, AFTPH, AIF1L, AIG1, AK4, AKAP1, AKAP6, AKT1S1, AKTIP, ALDH1B1, ALDH4A1, ALDOA, ALKBH5, ALPK3, AMIGO2, AMPH, ANAPC11, ANAPC15, ANAPC16, ANGPT4, ANGPTL1, ANK1, ANP32A, ANP32B, ANXA11, ANXA6, AOC3, AOPEP, AP1G1, APBB1, APBB2, APOLD1, APOOL, ARC, ARF1, ARHGAP10, ARHGAP17, ARHGAP26, ARHGAP29, ARHGAP44, ARHGEF10L, ARHGEF2, ARHGEF7, ARHGEF9, ARID5A, ARIH1, ARL5B, ARL6IP4, ARLN, ARPC1A, ARPC2, ARPC4, ARPC5, ARPP19, ARTN, ASB2, ATF3, ATF4, ATP10A, ATP1A2, ATP1B2, ATP1B3, ATP2A2, ATP2A3, ATP2B4, ATP5F1A, ATP5F1B, ATP5F1C, ATP5F1D, ATP5F1E, ATP5MC2, ATP5MC3, ATP5ME, ATP5MK, ATP5PB, ATP5PD, ATP5PF, ATP5PO, ATP6V0B, ATP6V1E1, ATP6V1G1, ATP8B1, AURKAIP1, AVPR1A, AXL, B3GNT2, B4GALT3, BAG1, BAG3, BANF1, BARD1, BCAM, BCAP29, BCAS2, BCAS3, BCKDK, BCL2L1, BCL2L13, BCL2L2, BCL7B, BECN1, BEX1, BGN, BLZF1, BPNT2, BRSK2, BTBD6, BTG1, C11orf96, C12orf75, C1QTNF1, C1QTNF2, C1orf198, C1orf54, C3orf70, C5orf24, C8orf88, C9orf78, CAB39L, CABIN1, CABP1, CACNA1A, CACNA1C, CACNA1H, CACNB2, CACUL1, CALD1, CALM1, CALM2, CALM3, CAMK1, CAMK2G, CAMTA1, CAND2, CAP1, CAP2, CAPZA2, CARNS1, CASC3, CASP9, CASQ2, CASZ1, CAV1, CAV2, CAV3, CAVIN1, CAVIN3, CBLN1, CBX6, CBX7, CCDC107, CCDC124, CCDC22, CCDC3, CCL8, CCND1, CCNH, CCNI, CCNK, CD151, CD2BP2, CDC14B, CDC42, CDC42EP4, CDH6, CDK11B, CDK18, CDK2AP2, CDKN1A, CDS2, CENPV, CFL1, CFL2, CH25H, CHCHD10, CHD1, CHLSN, CHMP1B, CHMP2A, CHORDC1, CHRAC1, CHURC1, CISD3, CKB, CKMT2, CLIC1, CLIC4, CLMN, CMKLR1, CNGA1, CNN1, CNNM2, COBLL1, COL18A1, COMMD7, COPS9, COQ10A, COQ10B, CORO1B, CORO1C, COX14, COX17, COX20, COX4I2, COX5A, COX5B, COX6A1, COX6A2, COX6C, COX7A1, COX7A2, COX7B, COX7C, COX8A, COXFA4, COXFA4L2, CPNE2, CPT1A, CREB1, CREM, CRIM1, CRIP1, CRIP2, CRTC3, CRYAB, CS, CSDC2, CSDE1, CSE1L, CSPG4, CSRNP1, CSRP1, CSRP2, CTBP2, CTDSPL, CTH, CTNNA1, CTNNA3, CTNNB1, CTNNBL1, CTXN1, CWC27, CX3CL1, CYC1, CYCS, CYFIP1, CYFIP2, CYSTM1, CZIB, DAAM2, DACT3, DAPK3, DAZAP1, DBI, DBNL, DCTN1, DCUN1D3, DDX24, DDX5, DEF8, DEK, DGKB, DGKD, DGKG, DGKH, DMPK, DMTN, DMWD, DNAJB5, DNAJB9, DNAJC21, DNAJC27, DOCK8, DPH3, DPY30, DRAP1, DRC12, DRD1, DSTN, DTNBP1, DTX3, DUSP26, DUSP3, DUSP8, DXO, DYNC1I1, DYNC1LI2, DYNLL2, DYNLT1, DYNLT3, DYSF, EBF1, EBNA1BP2, ECH1, ECRG4, EDNRA, EFHC2, EFHD1, EFNA1, EHBP1L1, EHD1, EHD2, EI24, EIF1AY, EIF1B, EIF2S1, EIF3D, EIF4A2, EIF4A3, EIF4E, EIF4ENIF1, EIF4H, EIF5A, EIF5B, ELOB, ELOC, ELOVL5, EMD, ENAH, ENO2, ENPEP, ENPP4, ENTPD1, EOGT, EOLA1, EOLA2, EPAS1, EPOR, EPS8, EPS8L1, ERF, ERH, ESAM, ESD, ESYT1, ESYT2, ETFA, ETFB, ETV6, EVA1C, EXTL3, FABP3, FADS1, FADS3, FAM107B, FAM117A, FAM168A, FAM177A1, FAM20B, FAM219A, FAM241A, FARP2, FBXL3, FBXL5, FBXO8, FBXW5, FCHSD2, FCMR, FDFT1, FEM1A, FGD4, FGF1, FHL1, FHL5, FILIP1, FIS1, FKBP4, FKBP5, FLNA, FLNC, FN3K, FOSL2, FOXC1, FOXC2, FOXP4, FOXS1, FRK, FRMD4A, FRY, FRZB, FYTTD1, FZD3, GABRA4, GADD45B, GAMT, GAPDH, GDI1, GFOD1, GHITM, GJA4, GJA5, GLA, GLO1, GLRX5, GLS, GMDS, GMPR, GNAS, GPAT2, GPCPD1, GPER1, GPN1, GPR20, GPR4, GPRC5C, GPRIN3, GRAMD2B, GRIP2, GRPEL1, GUCY1A1, GUCY1B1, GUK1, GYG1, GYS1, GZF1, H2AZ1, H2BC21, H3-3A, H4C3, HACD1, HADH, HADHB, HAGH, HAPLN3, HAT1, HAX1, HCFC1R1, HES4, HES6, HEY2, HEYL, HIP1, HIPK1, HMGN2, HNRNPA2B1, HNRNPA3, HNRNPH3, HNRNPM, HRAS, HRC, HRH2, HS3ST1, HSD17B10, HSDL2, HSF1, HSPA4L, HSPB1, HSPB2, HSPB7, HSPB8, HSPD1, HTATSF1, HUWE1, HYI, IAH1, IARS2, IDH2, IDH3G, IDI1, IGFBP7, IK, IL17B, IL17RE, IL6, ILK, INAFM2, INF2, INPP4B, INPP5A, INPP5K, IPO7, IQGAP1, IQSEC1, IRAG1, ISYNA1, ITGA3, ITGA7, ITGA8, ITGB1, ITIH3, ITIH4, ITPK1, ITPKB, JAG1, JAK2, JMJD6, JOSD1, JPH2, JUNB, KALRN, KANK1, KANK2, KBTBD12, KCNA5, KCNAB1, KCNC4, KCNE4, KCNMA1, KCNQ4, KCNT1, KCTD10, KCTD20, KIAA0040, KIAA0232, KIF13A, KIF1C, KIF5B, KIF5C, KLF11, KLF2, KLF8, KLHDC8B, KLHL23, KLHL30, KTI12, KTN1, LAMA5, LBH, LBR, LCLAT1, LDB3, LDOC1, LGALSL, LGR6, LIMS2, LINGO1, LITAF, LMNA, LMO4, LMOD1, LPP, LRRC10B, LRRC32, LRRC8B, LRRFIP1, LRRFIP2, LSM1, LSM10, LSM4, LSM5, LYPD3, LZTS2, MACROH2A1, MAF1, MAFF, MAFK, MAGED2, MAP1B, MAP1S, MAP2, MAP2K1, MAP3K13, MAP3K20, MAP3K7CL, MAP3K8, MAP7D3, MAPKAPK2, MAPRE1, MAPRE2, MARCHF2, MARK1, MAT2A, MBNL1, MCAM, MCF2L, MCRIP2, MDH1, MED4, MEF2C, MEF2D, MEOX2, METTL5, MFAP3L, MFGE8, MFN2, MGST2, MGST3, MICAL1, MICAL2, MICOS10, MICU3, MIDN, MIEN1, MIER1, MIF4GD, MKNK2, MMGT1, MOB2, MOB4, MPP7, MPRIP, MRAP2, MRGPRF, MRPL2, MRPL20, MRPL21, MRPL32, MRPL33, MRPL34, MRPL43, MRPL47, MRPL51, MRPL52, MRPL55, MRPS23, MRTFB, MSN, MSRA, MSRB1, MSRB3, MT-ATP6, MT-CO1, MT-CO2, MT-CO3, MT-CYB, MT-ND1, MT-ND2, MT-ND3, MT-ND4, MT-ND4L, MT-ND5, MT1E, MT1M, MTHFD2, MTRF1L, MUS81, MXI1, MYC, MYEF2, MYH11, MYL6, MYL9, MYLK, MYO1C, MYO1E, MYO3A, MYOCD, MYOM1, MYOZ1, NAA10, NAA35, NAB1, NACC2, NADK2, NAF1, NAP1L4, NAP1L5, NAV2, NBEAL1, NCF2, NCKAP1, NCOA4, NCS1, NDEL1, NDFIP1, NDUFA1, NDUFA12, NDUFA13, NDUFA3, NDUFA5, NDUFA6, NDUFA7, NDUFA8, NDUFAB1, NDUFB10, NDUFB2, NDUFB7, NDUFB8, NDUFB9, NDUFC1, NDUFS1, NDUFS5, NDUFS6, NDUFS7, NDUFS8, NDUFV1, NDUFV2, NDUFV3, NELFE, NEMF, NES, NET1, NEXN, NFASC, NFE2L1, NFIL3, NHS, NIBAN1, NIPSNAP2, NIPSNAP3A, NKAPL, NKD1, NMD3, NME4, NMRK2, NOL3, NOTCH3, NPTN, NPY1R, NR1H2, NR2F2, NR4A1, NR4A2, NR4A3, NRARP, NRGN, NRIP2, NSMCE1, NSMCE2, NT5C3B, NT5DC1, NT5DC2, NT5DC3, NTF3, NTN4, NTRK2, NTRK3, NUDC, NUDT4, NUTF2, NXPH3, NXT1, OAT, OAZ2, OGDH, OGFOD1, OPTN, OR51E1, OR51E2, P2RX1, PABIR1, PABPC4, PACSIN2, PACSIN3, PAIP2, PALD1, PALLD, PARD6A, PARK7, PARL, PARM1, PCGF5, PCMT1, PCNP, PCP4L1, PCSK7, PDCL3, PDE10A, PDE1B, PDE3A, PDE5A, PDE6D, PDGFA, PDHB, PDK2, PDLIM5, PDLIM7, PEAR1, PEF1, PELI1, PFN1, PGAM1, PGAM2, PGF, PGK1, PGM2, PGM5, PHACTR1, PHF1, PHLDA2, PHLDB2, PICALM, PIGA, PIN1, PIP4K2A, PIP5K1B, PITPNB, PITPNM1, PJA2, PLCB1, PLCB3, PLCB4, PLCE1, PLEKHA3, PLEKHG3, PLEKHJ1, PLEKHO1, PLIN4, PLN, PLP2, PLPBP, PLS3, PM20D2, PMVK, PNKD, PNMA1, PNP, PNPLA2, PNRC1, POLR1H, POLR2J, POLR2K, POMP, POR, PPDPF, PPFIA2, PPHLN1, PPIA, PPM1A, PPM1L, PPP1CA, PPP1CB, PPP1R12A, PPP1R12B, PPP1R12C, PPP1R14A, PPP1R18, PPP1R1A, PPP1R2, PPP1R3C, PPP2CA, PPP2R2B, PPP2R5A, PPT2, PRC1, PRDM16, PRKAB2, PRKAG2, PRKAR1A, PRKAR2A, PRMT2IP, PRMT9, PRPH, PRPSAP1, PSMA7, PSMB5, PSMB6, PSMC1, PSMC3, PSMC5, PSMD2, PSMD4, PSMD7, PTGES3L, PTGIR, PTK2, PTMA, PTMS, PTP4A3, PURA, PURB, PYGM, R3HCC1, RAB11FIP1, RAB1A, RAB20, RAB2A, RAB3A, RAB6B, RABGAP1, RAD23A, RALBP1, RALY, RAMP1, RANBP1, RANBP2, RANBP3L, RAP1A, RAP1B, RAP2A, RAPGEF5, RARB, RASAL2, RASD1, RASGRP2, RASL11A, RASL12, RASSF3, RB1, RBBP7, RBFA, RBM18, RBM24, RBPMS, RBPMS2, RCAN2, RCAN3, RCBTB1, REEP1, RELT, RERG, RERGL, RGS16, RGS3, RGS4, RGS5, RGS6, RGS7BP, RHBDF1, RHEB, RHOA, RHOB, RHOC, RHOD, RHOQ, RIC8A, RIMKLB, RIMS3, RIPOR2, RNF11, RNF150, RNF152, RNF180, RNF41, RNF5, RNF7, ROCK1, ROGDI, RPL36AL, RPL39L, RRAD, RRAS, RSU1, RTF2, RTL8A, RTL8C, RTN2, RTN4RL1, RUBCN, RUNDC1, RUSC2, RYR2, S1PR3, SAMD14, SARM1, SAV1, SBDS, SBSPON, SCN3A, SCUBE3, SCX, SDHB, SELENBP1, SELENOK, SELENOM, SELENOW, SEM1, SEMA6C, SEPHS2, SEPTIN4, SEPTIN6, SEPTIN7, SERPINI1, SERTAD1, SET, SGCA, SH3BGR, SH3BGRL, SIVA1, SKAP2, SKP1, SLC20A2, SLC22A3, SLC25A25, SLC25A3, SLC25A4, SLC25A5, SLC27A5, SLC2A4, SLC38A1, SLC38A11, SLC48A1, SLC67A1, SLC6A17, SLC6A9, SLC71A1, SLC7A2, SLIRP, SLU7, SLX9, SMAP2, SMARCD3, SMIM10, SMIM12, SMIM30, SMTN, SNAPC2, SNCG, SNF8, SNRNP25, SNRPB, SNRPN, SNTA1, SNX7, SOD1, SORBS1, SORBS2, SORBS3, SORL1, SORT1, SOX13, SPARCL1, SPECC1, SPEG, SPIRE1, SPOP, SPRYD3, SRL, SRSF3, SS18, SSB, SSU72, STAMBP, STARD4, STK11, STK38L, STRAP, STUM, STX12, SUDS3, SUN1, SUSD2, SUSD5, SYAP1, SYNE2, SYNGR2, SYNM, SYNPO, SYT11, TACC1, TAF13, TAF7, TAF9B, TAGLN, TAX1BP1, TBC1D1, TBL1X, TBX2, TBXA2R, TCAIM, TCEA1, TEAD2, TEAD3, TENT4B, TENT5B, TESC, TGFBR3L, TGM2, THAP2, TIMM8B, TINAGL1, TK1, TLCD5, TLN1, TMC6, TMCC3, TMEM131L, TMEM181, TMEM25, TMEM38B, TMEM47, TMEM51, TMTC1, TNS1, TOB1, TOB2, TOM1L1, TP53BP2, TP53I11, TPM1, TPM2, TPM4, TPPP, TPPP3, TRAPPC13, TRAPPC2B, TRAPPC4, TRIM36, TRIM7, TRIP6, TSC22D1, TSEN15, TSPAN14, TSPO, TSPYL1, TSR3, TTC1, TTLL7, TUBA1B, TUBA1C, TUBA4A, TUBB4B, TUBB6, TXNL4A, UBA2, UBE2D2, UBE2E1, UBE2G2, UBE2M, UBE2N, UBE2Q2, UBL5, UBR1, UGP2, UNC45A, UNG, UQCC2, UQCC5, UQCR10, UQCR11, UQCRB, UQCRC1, UQCRC2, UQCRH, UQCRQ, USP2, UTRN, VAPA, VASP, VCL, VDAC1, VDAC2, VIM, VPS13D, VPS29, VPS37B, WDR1, WDR45B, WFDC1, WHR1, WIZ, WTIP, WWP2, YAP1, YBX1, YBX3, YIPF6, YPEL2, YPEL5, YWHAH, YWHAQ, YWHAZ, ZBTB10, ZBTB38, ZBTB7C, ZEB2, ZFAND1, ZFAND5, ZFHX3, ZNF143, ZNF154, ZNF263, ZNF264, ZNF304, ZNF331, ZNF367, ZNF585A, ZNF703, ZNF768, ZNG1A, ZP3
Column: cd-22-0824_supplementary_table_s6_suppst6.xlsx-3-GeneName
Caption: This table contains marker genes identified in the pairwise comparison of clusters identified in fibroblast population  Click here for additional data file

Genes (255): ABCC4, ABCD4, ACAP3, ADGRL3, AFF4, ALDH1A1, AMMECR1, ANGPTL4, ANGPTL6, ANKRD40, ANKRD44, ANPEP, ANTXR2, APOL6, ARSD, ASL, ATF2, ATM, ATP13A3, ATP1B1, ATXN2L, BCL6, BHLHE40, BRD2, C19orf25, C1QL1, CASK, CCND3, CCNL1, CD83, CD9, CDH19, CEBPB, CEBPD, CFAP20, CHPT1, CHST1, CITED2, COL27A1, CPED1, CRKL, CYB5D2, CYTL1, DACH1, DDIT4, DDX3X, DHRSX, DNAJA1, DNAJB1, DNAJB4, DNAJC1, DUSP6, EFCC1, EGLN3, EGR1, EGR2, ENPP2, ERBB2, F3, FAM131A, FAM20C, FAM43A, FAM89A, FAXDC2, FGGY, FIP1L1, FNDC3B, FOS, FOSB, FOXF2, FOXO3, FPGS, FRMD6, FSCN1, FUS, GADD45G, GAS7, GAST, GATM, GDNF, GKN1, GNG2, GPC1, GPM6B, GSE1, H2AX, H3-3B, HERPUD1, HES1, HEXIM1, HIC1, HLA-DRB5, HOMER1, HPCAL1, HSP90AA1, HSPA12A, HSPA1A, HSPA1B, HSPA2, HSPA6, HSPA8, ICAM1, ID1, ID2, ID3, IER2, IER3, IFRD1, IGSF8, IL11RA, IMMP1L, INSC, INTS6, IRF1, IRF9, IRX3, ITGA10, IVNS1ABP, JUN, JUND, KCNMB4, KHDRBS3, KIAA1217, KIDINS220, KLF6, LAMB1, LCP2, LGI4, LTBR, LUC7L, MAFB, MAL, MAPK6, MCL1, MCTP2, MED29, MIA, MMP19, MRNIP, NARF, NCAM1, NDST4, NFKB2, NFKBIZ, NKAPD1, NRN1, NRXN1, NTM, NTMT1, OBSCN, PCDH9, PDK4, PER1, PHKB, PHLDB1, PIAS3, PITX1, PLK2, PLK3, PLP1, PLSCR4, PMAIP1, PMEPA1, PNISR, POLR2J3, POM121, PON3, PPM1N, PPP1R15A, PREX2, PRIMA1, PRKD2, PROM1, PRX, PTPA, PTPRE, RALA, RASSF4, RBP4, RGS17, RIN2, RING1, RNF216, RPL22L1, RPS6KA5, RSRP1, RUSF1, S100B, S100PBP, SAMHD1, SAT1, SCAP, SCN4B, SCN7A, SCUBE2, SDR42E2, SEMA3A, SEMA3B, SEMA4A, SEMA4D, SF1, SFXN3, SFXN5, SGK1, SLC20A1, SLC2A3, SLC38A2, SLC5A3, SLITRK6, SMURF2, SNAI1, SOCS3, SON, SOX4, SPP1, SQSTM1, SRBD1, SREBF1, SRGAP2C, SRSF7, STAT3, STMN1, STXBP6, TBC1D2B, TFF2, TGIF1, TLE3, TMEM100, TMEM168, TMEM204, TPP2, TRA2B, TRIM8, TSC22D3, TSHZ2, TSPAN11, TUBA1A, TXNDC12, UBB, UBC, UBE2G1, UBR5, USP34, VEGFA, VWA1, WDR27, WSB1, XAF1, XKR4, YIPF1, YLPM1, ZFAND3, ZFP36, ZNF521, ZSWIM4
Column: cd-22-0824_supplementary_table_s6_suppst6.xlsx-4-GeneName
Caption: This table contains marker genes identified in the pairwise comparison of clusters identified in fibroblast population  Click here for additional data file

Genes (255): A2M, ABCA10, ADAMTS2, ALDH1A3, ANKRD49, AP3B1, APCDD1, APOE, APOL2, ARHGAP24, ARRDC3, ASPH, ASPN, ATP6AP2, BDH2, BEX3, BICC1, BNIP3, BOC, BTF3, C2, C7, CADM1, CALU, CASP1, CASP4, CBFB, CCL11, CCL2, CCN1, CCN2, CDKN2C, CHEK2, CLTA, CNPY4, COL16A1, COL3A1, COL5A2, COMMD6, CPNE8, CTSC, CTSL, CTSS, CXCL2, CXCL3, DAAM1, DENND10, DKK3, DPT, DPYSL2, DTX4, DYNC2LI1, EEF1A1, EEF1B2, EEF1D, EIF3E, EIF3F, ELANE, EMP1, EPSTI1, FAM110B, FAM162A, FAM171B, FGF10, FHL2, FLRT2, FLT3LG, FUCA2, FXYD6, G0S2, GABRA2, GCSH, GEMIN8, GINM1, GLB1, GLT8D2, GRHPR, GRIA3, GRIA4, GRK5, GSTM3, GTF3C5, HAAO, HAPLN1, HNRNPA1, HNRNPA1L3, HSD17B11, HSP90B1, HSPA5, HSPA9, IFTAP, IGBP1, IL32, IMP3, INMT, INTS14, IQGAP2, ISOC1, KCNN3, KCTD12, KITLG, KRCC1, LPAR1, LSG1, MAMDC2, MAN1C1, MBIP, MCOLN3, MCTP1, MDK, MED28, MICU1, MRPL10, MRPL54, MRPS33, MYH10, NAALADL2, NAMPT, NEO1, NEU1, NFE2L2, NFIC, NHERF2, NKTR, NOB1, NPM1, NTAN1, NUCKS1, OMG, ORAI3, P4HA2, PEPD, PFDN5, PFDN6, PHIP, PHPT1, PIEZO2, PLEKHA5, PLPP1, PLPP3, PRCD, PRKCSH, PROS1, PTGER4, PTGS2, PTHLH, PTN, PYCARD, RAB13, RACK1, RCN1, REX1BD, RGS2, RGS9, RIPOR3, RNF13, RPL10, RPL13, RPL13A, RPL15, RPL17, RPL18, RPL18A, RPL21, RPL22, RPL23, RPL26, RPL27, RPL27A, RPL3, RPL30, RPL31, RPL32, RPL34, RPL35, RPL36A, RPL41, RPL7, RPL7A, RPL9, RPLP0, RPS10, RPS11, RPS12, RPS15, RPS17, RPS23, RPS24, RPS27, RPS27A, RPS3, RPS3A, RPS4X, RPS4Y1, RPS5, RPS7, RPS8, RPS9, RPSA, RRP9, SAT2, SBF2, SCARB2, SCD5, SCT, SEC11A, SEC62, SELENOF, SELENOP, SERPINE1, SGCE, SLC18B1, SMPD1, SNAI2, SOD2, SPRY1, SPTBN1, SRP72, SS18L2, SSR2, STMN2, STMP1, SUMO2, SYCE1L, TCEAL4, TCEAL7, TCEAL9, TCF21, TENT5A, TEX11, TFPI2, TGFBI, TMA7, TMEM176A, TMEM176B, TMEM248, TMEM59, TMEM9B, TMSB4X, TNFAIP3, TNFAIP6, TNFSF13B, TPT1, TRAM1, TRIM22, TSEN34, UFM1, VCAM1, VCAN, VPS51, WAC, YIPF3, YTHDC2, ZNF106, ZNF608
Column: cd-22-0824_supplementary_table_s6_suppst6.xlsx-5-GeneName
Caption: This table contains marker genes identified in the pairwise comparison of clusters identified in fibroblast population  Click here for additional data file

Genes (307): ACOT7, ACP5, ACSL4, ADAM10, ADGRE5, ADGRL4, AFF3, AGT, AHI1, AKAP9, ALKAL2, ANKRD35, APLP2, APOC1, ARB2A, AREG, ARFGEF2, ARHGAP28, ATN1, ATP2B1, ATXN10, B2M, BACE1, BAZ2B, BBLN, BDNF, BMP2, BMP4, BMP5, BMP7, C21orf91, CAMK4, CARD16, CCDC122, CCDC68, CCDC88A, CCL4L2, CDC50A, CDH13, CFDP1, CHIC2, CHST11, CHST2, CIBAR1, CIRBP, CISD1, CLCN3, CLN8, CMBL, CNTFR, COA1, COL1A1, COL4A5, COL4A6, COL5A1, COL6A1, CPM, CPXM1, CSTPP1, CXCL14, CXCL8, CXCR4, CYGB, CYYR1, DCTN3, DDHD1, DEFB1, DENND4A, DENR, DERL1, DIO2, DLL1, DMKN, DNAJC15, DNAJC3, DUSP5, EBPL, ECM1, EDIL3, EDNRB, EIF3L, EIF4B, EMID1, EMILIN1, EMP2, ENHO, ENPP6, F2R, FBLN7, FBN2, FBXO21, FGFR4, FKBP10, FOXF1, GALNT18, GBP3, GCLC, GDI2, GGT7, GJA1, GLIPR1, GMFG, GNAI1, GPR68, GPSM3, H1-0, HACD4, HAS2, HGF, HINT1, HIPK2, HMGN5, HOPX, HP1BP3, HS3ST3B1, HSD17B2, IFI35, IFITM1, IGFBP3, IGFBP5, IL15, IL1R1, IL33R, IL7R, IRF8, JUP, KCNK17, KMT2E, KREMEN1, LAMA4, LANCL2, LAS1L, LEF1, LEPROTL1, LGR4, LIG1, LIMCH1, LMAN1, LOXL2, LRP4, LRRC58, LSP1, LTBP1, LUZP1, LY6H, LYPLA1, MAGED1, MAML2, MAN1A2, MAN1B1, MAP4K5, MAP9, MAPKAP1, MATN3, MBD6, MBOAT2, MCC, MCUR1, MFF, MGAT5, MGLL, MIGA1, MMD, MMP1, MMP11, MMP24OS, MMP3, MRPS6, MSC, MTSS1, MUC12, MXRA5, MXRA8, NBL1, NCALD, NCOR2, NEDD9, NICOL1, NOAZFP, NOPCHAP1, NPY, NQO1, NRG1, NSG1, NSUN4, OSBPL1A, OSTC, OTULINL, P4HB, PAG1, PAPPA, PBXIP1, PCDH17, PCDH18, PCSK6, PDE4B, PDE4D, PDGFD, PDGFRA, PDIA6, PDLIM1, PDZRN3, PERP, PGPEP1, PHACTR2, PHACTR4, PHF14, PIK3IP1, PLAT, PLOD1, PLOD3, PML, POSTN, PPP1CC, PPP3CA, PPT1, PRDM1, PRR16, PRR5, PRSS2, PTCH1, PTGDR2, PTGER2, PTGS1, PTPN11, PTPN9, PTTG1IP, PXDN, RBP1, RCSD1, RFC1, RFK, RGS10, RORA, RPL10A, RPL29, RPL6, RPS19, RPS6, RPS6KA2, RRBP1, RUNX1, RUNX2, SCAF4, SDC2, SDC4, SDK2, SERPINB6, SH3D19, SIRT1, SLC1A5, SLC23A2, SLC39A13, SLC66A3, SMARCE1, SMIM29, SMIM3, SNTB1, SOX6, SPATS2L, SPCS1, SPIDR, SPON1, SPRY4, STC1, SUSD3, SVIL, SYF2, TAP2, TAPBP, TBX3, TBXAS1, TCF4, TLE5, TM4SF1, TMED1, TMED9, TMEM119, TMEM123, TMEM45A, TMEM87B, TMPO, TOX, TRMT11, TRPA1, TSLP, TSPAN12, TSPAN33, TSPAN7, TUSC3, TUT4, TXNDC17, VGLL4, VSTM2A, WARS1, WASHC1, WDFY2, WDR26, WDR41, WLS, WNT5A, WNT5B, WWTR1, ZBTB20, ZC3H8, ZEB1, ZP1
Column: cd-22-0824_supplementary_table_s6_suppst6.xlsx-6-GeneName
Caption: This table contains marker genes identified in the pairwise comparison of clusters identified in fibroblast population  Click here for additional data file

Genes (184): ABCA8, ABCB1, ABHD13, ABL2, ACVRL1, ADAM17, ADAMTSL3, ADD3, ADGRA2, AKR1C2, AKT2, ANKRD28, APOD, AR, ARHGEF26, ATF6B, BAIAP2, BASP1, BNC2, CALCOCO2, CAPN7, CAPRIN1, CCBE1, CD302, CDKN2B, CEBPZ, CFH, CHD8, CKAP4, CLDN11, CLMP, CNTN1, COL15A1, COL6A2, COL6A3, COLEC12, CPSF6, CSF1, CSNK1G2, CXCL1, CXCL12, CYTH3, DACT1, DCBLD1, DDX41, DPYD, ECHDC2, EIF2AK2, ELK3, ELN, ENG, EPS15, ERI3, FAM3C, FAP, FAT4, FBLN5, FGFR1, FMO2, FMO3, FZD7, GALNT16, GASK1B, GDF10, GFUS, GGT5, GLI3, GNL3, GOLM2, GREM2, GXYLT2, HEG1, HIF3A, HLA-DRA, HNMT, IFI16, IFNGR1, IGF1, IL15RA, IL20RA, ISM1, ITGB5, ITPRIPL2, JAM2, LIFR, LMBRD1, LOX, LOXL1, LSAMP, MATN2, MED6, MLXIP, MMP2, MN1, MON2, MOXD1, MPZL1, MRPL4, MRPL41, MSL1, MTRFR, N4BP2L2, NABP1, NACA, NAV3, NCK1, NCOA1, NFIX, NHSL2, NKD2, NR2F1, NRP1, NRXN2, NUDT5, NUP153, OAF, ODF2L, ORMDL1, OSBPL8, OSMR, PBX1, PDCD11, PGLS, PLA2R1, PLAGL1, PLEKHA6, PLEKHH2, PLSCR1, PODN, PRRG1, PRRX1, PRXL2A, PTGDS, PTPRG, QSOX1, QTRT1, RAB3IL1, RBM43, RGL1, RMP64, RPL36, RPL37, RPLP2, RPS13, RPS15A, RPS2, S1PR2, SEPTIN11, SLC30A5, SLC44A1, SLFN5, SPOCK1, SPON2, SPRY2, SPTLC1, SQOR, SRGAP1, ST8SIA1, STEAP2, STIM2, SUCLG2, SUPT6H, SYNGR1, TANC1, TARDBP, TFDP2, TGOLN2, THBS2, TM2D3, TMEM132C, TMEM205, TNFAIP2, TNFRSF1A, TNFRSF21, TOX2, TPBG, TTC14, UBE2J1, UBR4, USO1, USP25, XYLT1, ZNF512B, ZRANB2
Column: cd-22-0824_supplementary_table_s6_suppst6.xlsx-7-GeneName
Caption: This table contains marker genes identified in the pairwise comparison of clusters identified in fibroblast population  Click here for additional data file

Genes (300): AAMP, ACAT2, ACTR1B, ADH1C, ALB, ALYREF, AMOT, ANKS6, ANLN, ANXA3, AP1M2, ARMC6, ARPC5L, ASF1B, AUNIP, BABAM1, BEND3, BIK, BRCA2, BRI3BP, BRIP1, BUB1B, C14orf119, CA9, CALHM6, CANX, CCDC47, CDC25A, CDC45, CDC6, CDCA5, CDCA8, CDK1, CDK7, CENPM, CENPN, CENPO, CENPW, CENPX, CEP55, CHAMP1, CIMIP2C, CKAP5, CLIC1, CLTA, COA4, CPSF4, CYB5R2, DAG1, DAZ1, DCAF1, DCLRE1B, DEGS2, DEPDC1, DHCR7, DHFR, DHX15, DLGAP5, DNAAF5, DNM3, DTL, E2F1, EBNA1BP2, ECT2, EEF1AKMT4, EEF1E1, EEF2KMT, EI24, EIF1AX, EIF2S1, EIF2S2, EIF3A, EIF3B, EIF4E2, EIF4H, EIF5A, ERH, ERLIN2, EXO1, FABP5, FANCD2, FANCI, FBXO5, FPGS, FRAT2, FTSJ1, G3BP1, GART, GEMIN7, GGH, GINS3, GLE1, GPAT2, GPATCH4, GPI, GPRC5B, GSPT1, GTF2H3, GTPBP4, H2AZ1, HAUS7, HELLS, HIGD2A, HNRNPA3, HNRNPAB, HNRNPC, HNRNPD, HNRNPF, HNRNPM, HROB, IARS2, IDE, IL19, IMPA2, IMPACT, IMPDH1, INTS2, IPO7, IQGAP3, IRAK1, JTB, KCNE3, KHSRP, KIF14, KIF20A, KIF4A, KRABD1, KXD1, LAD1, LIG1, LMNB1, LMNB2, LRRC59, LSM12, LSM3, LSM4, LSM8, LYPD2, LYPD5, MAGT1, MBD2, MCM2, MCM4, MCM5, MCM6, MCMBP, MED20, MED24, MGST1, MPHOSPH6, MRPL14, MRPL17, MRPL20, MRPL24, MRPL57, MSL3, MTAP, MTDH, MTHFS, MYBL2, MYDGF, MZT2B, NBN, NCAPG2, NCAPH, NCOA7, NDC1, NEK6, NIP7, NIPA2, NMU, NOP16, NR2C2AP, NRM, NUDT21, NUDT5, NUP155, NUP205, NUTF2, ORM1, PKP4, PLK1, PLK4, PLP2, POC1A, POGLUT3, POLA2, POLD2, POLE2, POLR1B, POLR2F, POLR2H, POP5, PPIA, PPP1R7, PRKAR2A, PRKDC, PRPF19, PRR11, PRRG4, PSMA5, PSMB2, PSMB3, PSMB4, PSMB8, PSMG3, PTMA, PUSL1, QSER1, RAB25, RAB38, RACGAP1, RAD51D, RALBP1, RARG, RFC2, RFWD3, RMI1, RMI2, RPA1, RPA3, RPE, RPGRIP1L, RPL39L, RRM1, RRM2, RRP7A, SAE1, SCFD2, SEC23IP, SERBP1, SGO1, SHCBP1, SHMT2, SIKE1, SIVA1, SKA1, SKA2, SKP2, SLBP, SLC25A16, SLC29A2, SLC2A4RG, SLC39A1, SMAGP, SMC4, SNRPA, SNRPC, SNRPD1, SNRPD3, SNRPG, SPRYD4, SSNA1, STARD7, STEAP3, STX6, SUPT16H, SYNCRIP, SYPL1, TCF19, TFDP1, THOC3, TIAL1, TIMELESS, TK1, TMA7, TMED5, TMEM14A, TMEM165, TMEM179B, TMEM238, TMOD3, TMPO, TOMM5, TOP2A, TP53, TRADD, TRAPPC1, TRAPPC2L, TRIP6, TRMT112, TROAP, TSACC, TSPAN15, TSPO, TUBA1B, TUBG1, TXNL4A, UBE2C, UBE3C, UHRF1, UMPS, UQCC2, VANGL1, WDR45B, WDR76, XPO1, ZDHHC12, ZNF215, ZWINT
Column: cd-22-0824_supplementary_table_s3_suppst3.xlsx-1-GeneName
Caption: This table contains marker genes identified in the pairwise comparison of clusters defined as columnar cells  Click here for additional data file

Paper: PMC10236154 (part 1 of 7)
